Source: Rummagene, which extracts columns of genes from supplementary tables. Genes are given as human symbols even where the study used another organism, and not in the table's order.

Genes (8): ARID1A FGFR3 KDM6A RB1 STAG2 TERT TP53 TSC1
Column: v1.xml-Table_4-Alteration

Paper: PMC13761457
